Paper: PMC11521507
Gene lists read by software from the paper's tables and supplementary files (Rummagene). Names were converted to human gene symbols, whatever the organism studied; row order is not kept.

Column: Supplementary_material-Suppl.7-s7.docx-0-Supplementary_Table_1_DAMPs-related_genes_1
Genes (13): CHAD FN1 BGN ACAN TNC S100A12 B2M PRG4 COL2A1 HMGB1 VCAN COMP DCN
